Paper: PMC8607839
Source: Rummagene, which extracts columns of genes from supplementary tables. Genes are given as human symbols even where the study used another organism, and not in the table's order.

Column: v1.xml-TABLE_2-CLAD_versus_non-CLAD; v1.xml-TABLE_3-Unnamed_0
Genes (22): ADAMDEC1, ATP10B, BCL2L15, CLC, COXFA4L3, CXCL13, CXCL8, CXCL9, CXCR4, FCAR, IDO1, KRT6B, MIA, MMP9, MUC13, PTPRH, SAA2, SAA2-SAA4, SERPINA3, SLC5A5, TCIM, TNFRSF6B

Column: v1.xml-TABLE_7-Unnamed_2
Genes (28): CCL3, CCL4, CCL5, CSF2, CSF3, CXCL10, CXCL11, CXCL8, CXCL9, IFNA2, IFNB1, IFNG, IL10, IL12A, IL13, IL15, IL17A, IL18, IL1A, IL1B, IL2, IL21, IL22, IL27, IL4, IL5, IL6, TNF
